Paper: PMC3251657
Source: Rummagene, which extracts columns of genes from supplementary tables. Genes are given as human symbols even where the study used another organism, and not in the table's order.

Column: v1.xml-Table_2-Positive
Genes (12): NCAM1 KLRB1 IL2RB CD28 CXCR4 FAS CCR7 SELL CD27 CD69 ITGB2 FCGR3B
